Paper: PMC13229641
Gene lists read by software from the paper's tables and supplementary files (Rummagene). Names were converted to human gene symbols, whatever the organism studied; row order is not kept.

Column: Table1.xlsx-Fibros_markers-Unnamed_0
Genes (1192): A1BG A4GALT AADAC AAK1 ABCA6 ABCA8 ABCA9 ABCF1 ABI3BP ABLIM1 ABRACL ACP5 ACSL1 ACSL4 ACTA2 ACTR2 ADA2 ADAM10 ADAM15 ADAMTS1 ADAMTS4 ADAMTS9 ADGRA2 ADGRD1 ADGRE5 ADIRF ADM AEN AFAP1 AFG3L2 AIF1 AK4 AKAP17A AKNA AKR1C1 ALCAM ALDH1A1 ALDH1A2 ALDH1A3 ALDH2 ALOX15 ALOX5 ALOX5AP ANG ANGPT1 ANGPTL1 ANGPTL4 ANKLE2 ANKRD28 ANKRD44 ANTXR2 ANXA3 ANXA8 ANXA8L1 AOC3 AOX1 AP1M2 AP1S2 AP1S3 APCDD1 APOC1 APOD APOE APOL3 APOO AQP1 AQP9 ARAP2 AREG ARHGAP18 ARHGAP44 ARHGDIB ARID5A ARID5B ARL4A ARL4C ARL4D ARL8A ARRB2 ARRDC3 ASPHD1 ASPN ASS1 ATF7IP2 ATP1B1 ATP1B3 ATP2B1 ATP6V0A1 ATP6V0B ATP6V1F AVPI1 B3GALT6 B3GNT2 B3GNT5 B4GALT1 B4GALT4 BACH1 BAIAP2 BAMBI BAZ1A BCAM BCAT1 BCHE BCL2A1 BCO2 BDKRB1 BICDL1 BID BIN1 BIRC3 BMP2 BMP4 BMP5 BNC1 BOC BRI3 BRMS1 BST1 BTG1 BTG3 C11orf96 C12orf75 C16orf89 C19orf33 C1GALT1 C1QA C1QB C1QC C1QTNF2 C1QTNF3 C1QTNF7 C1orf162 C3 C3AR1 C3orf52 C5AR1 C6orf132 C7 CA11 CA12 CAB39L CADM3 CALB2 CAPG CAPZA1 CARD16 CARHSP1 CARNS1 CAV1 CAVIN2 CBR3 CCBE1 CCDC186 CCDC6 CCDC71L CCDC80 CCDC88A CCL14 CCL18 CCL2 CCL21 CCL3 CCL4 CCL4L2 CCL5 CCN1 CCN2 CCN5 CCND2 CCNH CCNL1 CCNYL1 CCPG1 CD14 CD163 CD200 CD34 CD37 CD4 CD52 CD53 CD55 CD68 CD69 CD74 CD83 CD84 CD86 CDC42EP2 CDC42EP4 CDC42SE1 CDC42SE2 CDCP1 CDH13 CDKN1A CDKN1B CDV3 CEBPB CEBPD CEP126 CERCAM CES1 CFAP36 CFB CFD CFI CFL2 CH25H CHCHD10 CHI3L1 CHIC2 CHN1 CHRDL1 CHST11 CIAO2A CITED2 CITED4 CKB CKLF CKS2 CLDN1 CLDN15 CLEC14A CLEC2B CLEC7A CLIC3 CLIC5 CLTB CLU CMTM7 CNOT12 CNOT6L COBLL1 COL12A1 COL13A1 COL1A1 COL1A2 COL3A1 COL5A1 COL5A2 COL6A3 COL8A1 COLGALT1 COMP COMTD1 CORO1A COTL1 COXFA4L2 COXFA4L3 CPA4 CPB1 CPE CPED1 CPM CPVL CPXM1 CREM CRIM1 CRIP1 CRISPLD2 CRLS1 CRY1 CRYAB CRYBG3 CSF1 CSKMT CSRP2 CSTA CSTB CTDSPL CTHRC1 CTNNAL1 CTPS1 CTSB CTSC CTSD CTSE CTSH CTSO CTSS CTSZ CUX1 CXADR CXCL1 CXCL11 CXCL14 CXCL16 CXCL2 CXCL3 CXCL6 CXCL8 CXCR4 CYBA CYBB CYGB CYP1B1 CYP2E1 CYP4B1 CYRIA CYRIB CYSTM1 CYTH1 CYTIP DAPK1 DAXX DBN1 DCN DCUN1D5 DDR1 DDX21 DECR2 DEDD2 DEPP1 DES DGKH DHCR24 DHRS3 DIO2 DIPK2A DKK1 DKK3 DLC1 DMKN DNAJC2 DNMBP DNTTIP2 DPT DRC4 DSC3 DSE DSG2 DST DUSP2 DUSP21 DUSP4 DUSP5 DUSP6 DYRK3 EBF1 EBNA1BP2 EBPL ECM1 ECM2 ECRG4 EEF1B2 EEF1E1 EFEMP1 EFHD2 EFNA1 EFNA5 EGFL6 EGLN1 EHD1 EHD4 EIF1B EIF3B EIF5A2 ELF1 ELOC EMB EMC6 EMILIN2 EML4 EMP2 ENAH ENO1 ENTPD1 EPHB6 EPSTI1 ERAP2 ERBB2 ERN1 ERRFI1 ETF1 ETS2 ETV1 EVA1C EVI2A EVI2B EVL EXOSC4 EZR F10 F2R F3 FABP5 FAM107B FAM110C FAM13A FAM177A1 FAM241A FAP FAT4 FBL FBLN1 FBLN2 FBLN5 FBP1 FBXO2 FBXO32 FBXO33 FCER1G FCGR2A FCGR3A FCMR FDX1 FERMT3 FGF14 FGFR4 FGL2 FGR FHL2 FIBIN FKBP5 FLNC FLRT2 FLRT3 FMNL1 FMO2 FMR1 FN1 FNBP1 FNIP2 FOSL1 FOSL2 FPR3 FRZB FSCN1 FST FSTL3 FTL FUOM FXYD5 FYB1 FYN FZD1 G0S2 G3BP2 GABARAPL1 GADD45A GADD45B GALNT1 GALNT9 GART GAS1 GASK1A GBP3 GCA GCH1 GCHFR GDF10 GFPT2 GFRA1 GGH GGT5 GIGYF2 GJA1 GK GLS GLT8D2 GLUL GMFG GNA13 GNA15 GNAI2 GNG11 GNG2 GOLM1 GPATCH2L GPC3 GPCPD1 GPM6B GPNMB GPR183 GPR65 GPRC5A GPSM3 GPX1 GPX3 GRB2 GSN GSTM5 GTF2F1 GTF2F2 GTPBP4 GUCY1A1 HAS1 HAVCR2 HBEGF HCLS1 HCST HECA HEG1 HES1 HGS HIGD1A HINT1 HIPK2 HIVEP1 HLA-B HLA-DMA HLA-DMB HLA-DPA1 HLA-DPB1 HLA-DQA1 HLA-DQB1 HLA-DRA HLA-DRB1 HLA-DRB5 HLA-E HLA-F HMCES HMGA1 HMGB2 HMOX1 HMOX2 HNRNPAB HOMER1 HOXB4 HP HPCAL1 HPGD HPR HRAS HS2ST1 HSBP1L1 HSD11B1 HSD17B6 HSD17B8 HSDL2 HSPA12A HSPA1A HSPA1B HSPA5 HSPD1 HTATIP2 HYOU1 ICAM1 ID1 IDH1 IER2 IER3 IFI27 IFI30 IFITM1 IFRD1 IFRD2 IGF2 IGFBP5 IGFBP6 IGFBP7 IGSF6 IL16 IL18 IL20 IL2RG IL33 IL6 IL6R IL7R INF2 INHBA INMT INO80C INSIG1 IQGAP2 IRAK1 IRF1 IRS1 IRS2 ISG15 ISG20 ISLR ISM1 ITGAM ITGB2 ITGB8 ITIH5 ITLN1 ITM2A IWS1 JADE1 JPT1 JUNB KAZN KCNAB2 KCNK15 KCNMA1 KDELR3 KDR KIAA0930 KIF21A KIF22 KLF10 KLF5 KLF6 KLK11 KRT18 KRT19 KRT5 KRT7 KRT8 KYNU LACTB LAIR1 LAPTM5 LBH LCP1 LCP2 LDAF1 LDB2 LDLRAD4 LEPR LEPROTL1 LGALS2 LGALS8 LGALS9 LGMN LHFPL6 LIF LILRB4 LIMCH1 LIPA LITAF LMCD1 LPL LRPPRC LRRC17 LRRC59 LRRFIP1 LRRN4CL LSP1 LSR LST1 LTA4H LTBP1 LTBP2 LTBP4 LTC4S LXN LY86 LY96 LYAR LYN LYPLA2 LYZ MACF1 MAF MAFF MAGED1 MAMDC2 MAN1A1 MAOA MAP2K3 MAP3K8 MAP4K4 MAPK6 MAPKAPK3 MAPKAPK5 MARCKSL1 MARCO MAST4 MATN2 MBD2 MBP MCEMP1 MCRIP2 MCTP2 MCUB MCUR1 MDK MEDAG MEGF6 MEIS2 MET MFAP5 MFSD1 MFSD2A MGARP MGLL MGST1 MIF MIMS1 MLF1 MMP14 MNDA MOB1A MOXD1 MPP1 MRC1 MRPL12 MRPL23 MRPL32 MRPL33 MRPL35 MRPS28 MRTO4 MS4A4A MS4A6A MS4A7 MSANTD3 MSI2 MSLN MSR1 MST1 MT-ND6 MT1A MT1E MT1F MT1G MT2A MTSS1 MTUS1 MXD1 MXRA5 MYC MYH10 MYL9 MZT2A NAA15 NABP1 NAF1 NAMPT NAXE NCF2 NCOA7 NCR3LG1 NDNF NDRG1 NDRG2 NDUFAF4 NECTIN2 NEDD4L NEDD9 NEGR1 NFATC4 NFIX NFKB1 NFKBIA NFKBIZ NHERF1 NHSL2 NIBAN1 NICOL1 NIFK NINJ1 NKX3-1 NOP16 NOVA1 NPNT NQO1 NR3C1 NR4A2 NR4A3 NREP NRIP1 NSG1 NT5E NUP214 NUP88 OAF OBSL1 OCIAD2 ODC1 OGFRL1 OGN OLR1 OMD ORMDL2 OSBPL1A OSR1 OSR2 OTUD4 PAFAH1B3 PAG1 PAICS PAM PAPPA PAPSS2 PARD6B PATJ PAWR PCGF5 PCOLCE2 PDCD5 PDCD7 PDCL3 PDE3B PDE4B PDGFD PDGFRL PDLIM4 PDLIM5 PDPN PDS5B PDXK PDZK1IP1 PELI1 PENK PERP PGM2 PGRMC2 PHACTR1 PHGDH PHKG2 PHLDA2 PHLDB2 PI16 PID1 PIEZO2 PIK3IP1 PIK3R1 PIM1 PISD PITPNA PKIG PKP2 PLA2G2A PLAAT3 PLAAT4 PLAC9 PLAGL1 PLAT PLAUR PLEKHA1 PLEKHA5 PLEKHB2 PLEKHH2 PLIN2 PLK2 PLK3 PLOD1 PLOD2 PLPP3 PLXDC1 PMAIP1 PMEPA1 PMPCA PNO1 PNPLA4 PODN PODNL1 POLR1C POLR3G POM121C POSTN PPAN PPIL1 PPM1K PPP1R14A PPP1R15B PPP1R16A PPP2R5C PRDM1 PRDM6 PRELID3B PRELP PRG4 PRKCI PROCR PROS1 PRP4K PRPF40A PRSS23 PSIP1 PSMA6 PSMB9 PTBP3 PTGER3 PTGIR PTGIS PTGS1 PTGS2 PTN PTP4A1 PTPN1 PTPN14 PTPN6 PTPRC PTPRD PTPRE PTPRF PTRH1 PTRH2 PTX3 PXDC1 PXK PYCARD PYCR1 RAB11FIP1 RAB13 RAB20 RAB7B RAC2 RAET1G RAMP1 RAMP2 RANBP2 RARRES1 RASGEF1B RASSF8 RBM47 RBMS3 RBP4 RCC1 RDH10 REC8 REL RERG RGCC RGN RGS1 RGS10 RGS16 RGS2 RHOG RHOH RHOJ RILPL2 RIN1 RIPK2 RIT1 RNASET2 RNF115 RNF145 RNF149 RNF4 ROBO2 ROBO3 RPIA RPRM RPS4Y1 RRAS RRAS2 RRP1 RSBN1L RSPO3 RTCA RUNX1T1 S100A10 S100A8 S100A9 SAMHD1 SAMSN1 SARAF SASH1 SAT1 SBNO2 SBSPON SCARA5 SCG5 SCGB1A1 SCGB3A1 SCGB3A2 SCN7A SCO2 SDC2 SDC4 SDF2L1 SEC11C SEC14L1 SELENBP1 SELENOK SEMA3B SEMA3C SEMA5A SERINC5 SERPINA1 SERPINB8 SERPINB9 SERPINE1 SERPINE2 SFPQ SFRP1 SFRP2 SFRP4 SFTPC SGCA SGCD SGK1 SGMS2 SGPP2 SH3BGRL3 SH3PXD2A SHB SINHCAF SIPA1L2 SLA SLC10A3 SLC11A1 SLC16A1 SLC16A10 SLC16A3 SLC18B1 SLC20A1 SLC25A24 SLC25A25 SLC25A4 SLC2A1 SLC30A1 SLC31A1 SLC31A2 SLC38A1 SLC39A8 SLC41A2 SLC43A3 SLC7A1 SLC7A2 SLC7A7 SLIT2 SLPI SMAD3 SMAP2 SMARCD2 SMCHD1 SMCO4 SMIM13 SMOC2 SMOX SMPD2 SNAPC1 SNCA SNCG SNRPD1 SNX10 SOCS1 SOCS3 SOD2 SON SOX4 SPARC SPARCL1 SPCS3 SPI1 SPINT2 SPP1 SPRY1 SPRY2 SQLE SQOR SRGN SRPX SSPN SSX2IP ST3GAL4 ST3GAL5 STEAP4 STK17B STK26 STK4 STX11 STXBP2 SUN2 SUPV3L1 SUSD6 SVEP1 SYAP1 SYBU SYNCRIP SYNE2 SYNGR2 SYTL3 TAF1B TAF9 TAGLN TBC1D1 TCEAL2 TCF12 TCF21 TCF4 TCIM TDO2 TEX30 TFPI2 TFPT TFRC TGFBI TGFBR3 TGM1 THBD THBS1 THEM4 THG1L THY1 TIMM21 TIMP3 TIPIN TJP2 TM4SF1 TMED5 TMEM100 TMEM14A TMEM165 TMEM204 TMEM220 TMEM47 TMEM87B TMEM8B TMOD1 TMT1A TNC TNFAIP2 TNFAIP3 TNFAIP6 TNFAIP8 TNFRSF11B TNFRSF12A TNFRSF1B TNFRSF21 TNFSF10 TNFSF12 TNFSF13B TNS3 TNXB TOMM40 TOP1 TOR1AIP2 TPBG TPD52L1 TPM2 TPPP3 TPRG1 TPST2 TPT1 TRAF3 TRAF4 TREM1 TREM2 TRIB1 TRPS1 TSC22D1 TSPAN14 TSPAN5 TSPAN8 TSPO TSTD1 TUBA1C TUBB2A TUBB4B TWIST2 TXNIP TYMP TYROBP UAP1 UBALD2 UBN1 UBR4 UCHL3 UCP2 UGDH UGP2 UPK1B UPK3B UPP1 UQCC4 USP2 USP3 USP53 VAMP8 VASP VCAM1 VCAN VEGFD VGLL3 VIPR2 VMA21 VPS37B VSIG2 VSIG4 VSTM4 VTN WDR43 WDR73 WFDC1 WFDC2 WIPF1 WSB1 WTAP WWC1 XBP1 YKT6 ZBTB20 ZC3H12A ZC3H6 ZEB1 ZEB2 ZFHX3 ZFX ZMAT3 ZNF331 ZNF385A ZNF593

Column: Table1.xlsx-Fibros_markers-gene
Genes (1183): A1BG A4GALT AADAC AAK1 ABCA6 ABCA8 ABCA9 ABCF1 ABI3BP ABLIM1 ABRACL ACP5 ACSL1 ACSL4 ACTA2 ACTR2 ADA2 ADAM10 ADAM15 ADAMTS1 ADAMTS4 ADAMTS9 ADGRA2 ADGRD1 ADGRE5 ADIRF ADM AEN AFAP1 AFG3L2 AIF1 AK4 AKAP17A AKNA AKR1C1 ALCAM ALDH1A1 ALDH1A2 ALDH1A3 ALDH2 ALOX15 ALOX5 ALOX5AP ANG ANGPT1 ANGPTL1 ANGPTL4 ANKLE2 ANKRD28 ANKRD44 ANTXR2 ANXA3 ANXA8 ANXA8L1 AOC3 AOX1 AP1M2 AP1S2 AP1S3 APCDD1 APOC1 APOD APOE APOL3 APOO AQP1 AQP9 ARAP2 AREG ARHGAP18 ARHGAP44 ARHGDIB ARID5A ARID5B ARL4A ARL4C ARL4D ARL8A ARRB2 ARRDC3 ASPHD1 ASPN ASS1 ATF7IP2 ATP1B1 ATP1B3 ATP2B1 ATP6V0A1 ATP6V0B ATP6V1F AVPI1 B3GALT6 B3GNT2 B3GNT5 B4GALT1 B4GALT4 BACH1 BAIAP2 BAMBI BAZ1A BCAM BCAT1 BCHE BCL2A1 BCO2 BDKRB1 BICDL1 BID BIN1 BIRC3 BMP2 BMP4 BMP5 BNC1 BOC BRI3 BRMS1 BST1 BTG1 BTG3 C11orf96 C12orf75 C16orf89 C19orf33 C1GALT1 C1QA C1QB C1QC C1QTNF2 C1QTNF3 C1QTNF7 C1orf162 C3 C3AR1 C3orf52 C5AR1 C6orf132 C7 CA11 CA12 CAB39L CADM3 CALB2 CAPG CAPZA1 CARD16 CARHSP1 CARNS1 CAV1 CAVIN2 CBR3 CCBE1 CCDC186 CCDC6 CCDC71L CCDC80 CCDC88A CCL18 CCL2 CCL3 CCL4 CCL4L2 CCL5 CCN1 CCN2 CCN5 CCND2 CCNH CCNL1 CCNYL1 CCPG1 CD14 CD163 CD200 CD34 CD37 CD4 CD52 CD53 CD55 CD68 CD69 CD74 CD83 CD84 CD86 CDC42EP2 CDC42EP4 CDC42SE1 CDC42SE2 CDCP1 CDH13 CDKN1A CDKN1B CDV3 CEBPB CEBPD CEP126 CERCAM CES1 CFAP36 CFB CFD CFI CFL2 CH25H CHCHD10 CHI3L1 CHIC2 CHN1 CHRDL1 CHST11 CIAO2A CITED2 CITED4 CKB CKLF CKS2 CLDN1 CLDN15 CLEC14A CLEC2B CLEC7A CLIC3 CLIC5 CLTB CLU CMTM7 CNOT12 CNOT6L COBLL1 COL12A1 COL13A1 COL1A1 COL1A2 COL3A1 COL5A1 COL5A2 COL6A3 COL8A1 COLGALT1 COMP COMTD1 CORO1A COTL1 COXFA4L2 COXFA4L3 CPA4 CPB1 CPE CPED1 CPM CPVL CPXM1 CREM CRIM1 CRIP1 CRISPLD2 CRLS1 CRY1 CRYAB CRYBG3 CSF1 CSKMT CSRP2 CSTA CSTB CTDSPL CTHRC1 CTNNAL1 CTPS1 CTSB CTSC CTSD CTSE CTSH CTSO CTSS CTSZ CUX1 CXADR CXCL1 CXCL14 CXCL16 CXCL2 CXCL3 CXCL6 CXCL8 CXCR4 CYBA CYBB CYGB CYP1B1 CYP4B1 CYRIA CYRIB CYSTM1 CYTH1 CYTIP DAPK1 DAXX DBN1 DCN DCUN1D5 DDR1 DDX21 DECR2 DEDD2 DEPP1 DES DGKH DHCR24 DHRS3 DIO2 DIPK2A DKK1 DKK3 DLC1 DMKN DNAJC2 DNMBP DNTTIP2 DPT DSC3 DSE DSG2 DST DUSP2 DUSP4 DUSP5 DUSP6 DYRK3 EBF1 EBNA1BP2 EBPL ECM1 ECM2 ECRG4 EEF1B2 EEF1E1 EFEMP1 EFHD2 EFNA1 EFNA5 EGFL6 EGLN1 EHD1 EHD4 EIF1B EIF3B EIF5A2 ELF1 ELOC EMB EMC6 EMILIN2 EML4 EMP2 ENAH ENO1 ENTPD1 EPHB6 EPSTI1 ERAP2 ERBB2 ERN1 ERRFI1 ETF1 ETS2 ETV1 EVA1C EVI2A EVI2B EVL EXOSC4 EZR F10 F2R F3 FABP5 FAM107B FAM110C FAM13A FAM177A1 FAM241A FAP FAT4 FBL FBLN1 FBLN2 FBLN5 FBP1 FBXO2 FBXO32 FBXO33 FCER1G FCGR2A FCGR3A FCMR FDX1 FERMT3 FGF14 FGFR4 FGL2 FGR FHL2 FIBIN FKBP5 FLNC FLRT2 FLRT3 FMNL1 FMO2 FMR1 FN1 FNBP1 FNIP2 FOSL1 FOSL2 FPR3 FRZB FSCN1 FST FSTL3 FTL FUOM FXYD5 FYB1 FYN FZD1 G0S2 G3BP2 GABARAPL1 GADD45A GADD45B GALNT1 GALNT9 GART GAS1 GASK1A GBP3 GCA GCH1 GCHFR GDF10 GFPT2 GFRA1 GGH GGT5 GIGYF2 GJA1 GK GLS GLT8D2 GLUL GMFG GNA13 GNA15 GNAI2 GNG11 GNG2 GOLM1 GPATCH2L GPC3 GPCPD1 GPM6B GPNMB GPR183 GPR65 GPRC5A GPSM3 GPX1 GPX3 GRB2 GSN GSTM5 GTF2F1 GTF2F2 GTPBP4 GUCY1A1 HAS1 HAVCR2 HBEGF HCLS1 HCST HECA HEG1 HES1 HGS HIGD1A HINT1 HIPK2 HIVEP1 HLA-B HLA-DMA HLA-DMB HLA-DPA1 HLA-DPB1 HLA-DQA1 HLA-DQB1 HLA-DRA HLA-DRB1 HLA-DRB5 HLA-E HLA-F HMCES HMGA1 HMGB2 HMOX1 HMOX2 HNRNPAB HOMER1 HOXB4 HP HPCAL1 HPGD HPR HRAS HS2ST1 HSBP1L1 HSD11B1 HSD17B6 HSD17B8 HSDL2 HSPA12A HSPA1A HSPA1B HSPA5 HSPD1 HTATIP2 HYOU1 ICAM1 ID1 IDH1 IER2 IER3 IFI27 IFI30 IFITM1 IFRD1 IFRD2 IGF2 IGFBP5 IGFBP6 IGFBP7 IGSF6 IL16 IL18 IL20 IL2RG IL33 IL6 IL6R IL7R INF2 INHBA INMT INO80C INSIG1 IQGAP2 IRAK1 IRF1 IRS1 IRS2 ISG15 ISG20 ISLR ISM1 ITGAM ITGB2 ITGB8 ITIH5 ITLN1 ITM2A IWS1 JADE1 JPT1 JUNB KAZN KCNAB2 KCNK15 KCNMA1 KDELR3 KDR KIAA0930 KIF21A KIF22 KLF10 KLF5 KLF6 KLK11 KRT18 KRT19 KRT5 KRT7 KRT8 KYNU LACTB LAIR1 LAPTM5 LBH LCP1 LCP2 LDAF1 LDB2 LDLRAD4 LEPR LEPROTL1 LGALS2 LGALS8 LGALS9 LGMN LHFPL6 LIF LILRB4 LIMCH1 LIPA LITAF LMCD1 LPL LRPPRC LRRC17 LRRC59 LRRFIP1 LRRN4CL LSP1 LSR LST1 LTA4H LTBP1 LTBP2 LTBP4 LTC4S LXN LY86 LY96 LYAR LYN LYPLA2 LYZ MACF1 MAF MAFF MAGED1 MAMDC2 MAN1A1 MAOA MAP2K3 MAP3K8 MAP4K4 MAPK6 MAPKAPK3 MAPKAPK5 MARCKSL1 MARCO MAST4 MATN2 MBD2 MBP MCEMP1 MCRIP2 MCTP2 MCUB MCUR1 MDK MEDAG MEGF6 MEIS2 MET MFAP5 MFSD1 MFSD2A MGARP MGLL MGST1 MIF MIMS1 MLF1 MMP14 MNDA MOB1A MOXD1 MPP1 MRC1 MRPL12 MRPL23 MRPL32 MRPL33 MRPL35 MRPS28 MRTO4 MS4A4A MS4A6A MS4A7 MSANTD3 MSI2 MSLN MSR1 MST1 MT-ND6 MT1A MT1E MT1F MT1G MT2A MTSS1 MTUS1 MXD1 MXRA5 MYC MYH10 MYL9 MZT2A NAA15 NABP1 NAF1 NAMPT NAXE NCF2 NCOA7 NCR3LG1 NDNF NDRG1 NDRG2 NDUFAF4 NECTIN2 NEDD4L NEDD9 NEGR1 NFATC4 NFIX NFKB1 NFKBIA NFKBIZ NHERF1 NHSL2 NIBAN1 NICOL1 NIFK NINJ1 NKX3-1 NOP16 NOVA1 NPNT NQO1 NR3C1 NR4A2 NR4A3 NREP NRIP1 NSG1 NT5E NUP214 NUP88 OAF OBSL1 OCIAD2 ODC1 OGFRL1 OGN OLR1 OMD ORMDL2 OSBPL1A OSR1 OSR2 OTUD4 PAFAH1B3 PAG1 PAICS PAM PAPPA PAPSS2 PARD6B PATJ PAWR PCGF5 PCOLCE2 PDCD5 PDCD7 PDCL3 PDE3B PDE4B PDGFD PDGFRL PDLIM4 PDLIM5 PDPN PDS5B PDXK PDZK1IP1 PELI1 PENK PERP PGM2 PGRMC2 PHACTR1 PHGDH PHKG2 PHLDA2 PHLDB2 PI16 PID1 PIEZO2 PIK3IP1 PIK3R1 PIM1 PISD PITPNA PKIG PKP2 PLA2G2A PLAAT3 PLAAT4 PLAC9 PLAGL1 PLAT PLAUR PLEKHA1 PLEKHA5 PLEKHB2 PLEKHH2 PLIN2 PLK2 PLK3 PLOD1 PLOD2 PLPP3 PLXDC1 PMAIP1 PMEPA1 PMPCA PNO1 PNPLA4 PODN PODNL1 POLR1C POM121C POSTN PPAN PPIL1 PPM1K PPP1R14A PPP1R15B PPP1R16A PPP2R5C PRDM1 PRDM6 PRELID3B PRELP PRG4 PRKCI PROCR PROS1 PRP4K PRSS23 PSIP1 PSMA6 PSMB9 PTBP3 PTGER3 PTGIR PTGIS PTGS1 PTGS2 PTN PTP4A1 PTPN1 PTPN14 PTPN6 PTPRC PTPRD PTPRE PTPRF PTRH1 PTRH2 PTX3 PXDC1 PXK PYCARD PYCR1 RAB11FIP1 RAB13 RAB20 RAB7B RAC2 RAET1G RAMP1 RAMP2 RANBP2 RARRES1 RASGEF1B RASSF8 RBM47 RBMS3 RBP4 RCC1 RDH10 REC8 REL RERG RGCC RGN RGS1 RGS10 RGS16 RGS2 RHOG RHOH RHOJ RILPL2 RIN1 RIPK2 RIT1 RNASET2 RNF115 RNF145 RNF149 RNF4 ROBO2 ROBO3 RPIA RPRM RPS4Y1 RRAS RRAS2 RRP1 RSBN1L RSPO3 RTCA RUNX1T1 S100A10 S100A8 S100A9 SAMHD1 SAMSN1 SARAF SASH1 SAT1 SBNO2 SBSPON SCARA5 SCG5 SCGB1A1 SCGB3A1 SCGB3A2 SCN7A SCO2 SDC2 SDC4 SDF2L1 SEC11C SEC14L1 SELENBP1 SELENOK SEMA3B SEMA3C SEMA5A SERINC5 SERPINA1 SERPINB8 SERPINB9 SERPINE1 SERPINE2 SFPQ SFRP1 SFRP2 SFRP4 SFTPC SGCA SGCD SGK1 SGMS2 SGPP2 SH3BGRL3 SH3PXD2A SHB SINHCAF SIPA1L2 SLA SLC10A3 SLC11A1 SLC16A1 SLC16A10 SLC16A3 SLC18B1 SLC20A1 SLC25A24 SLC25A25 SLC25A4 SLC2A1 SLC30A1 SLC31A1 SLC31A2 SLC38A1 SLC39A8 SLC41A2 SLC43A3 SLC7A1 SLC7A2 SLC7A7 SLIT2 SLPI SMAD3 SMAP2 SMARCD2 SMCHD1 SMCO4 SMIM13 SMOC2 SMOX SMPD2 SNAPC1 SNCA SNCG SNRPD1 SNX10 SOCS1 SOCS3 SOD2 SON SOX4 SPARC SPARCL1 SPCS3 SPI1 SPINT2 SPP1 SPRY1 SPRY2 SQLE SQOR SRGN SRPX SSPN SSX2IP ST3GAL4 ST3GAL5 STEAP4 STK17B STK26 STK4 STX11 STXBP2 SUN2 SUPV3L1 SUSD6 SVEP1 SYAP1 SYBU SYNCRIP SYNE2 SYNGR2 SYTL3 TAF1B TAF9 TAGLN TBC1D1 TCEAL2 TCF12 TCF21 TCF4 TCIM TDO2 TEX30 TFPI2 TFPT TFRC TGFBI TGFBR3 TGM1 THBS1 THEM4 THG1L THY1 TIMM21 TIMP3 TIPIN TJP2 TM4SF1 TMED5 TMEM100 TMEM14A TMEM165 TMEM204 TMEM220 TMEM47 TMEM87B TMEM8B TMOD1 TMT1A TNC TNFAIP2 TNFAIP3 TNFAIP6 TNFAIP8 TNFRSF11B TNFRSF12A TNFRSF1B TNFRSF21 TNFSF10 TNFSF12 TNFSF13B TNS3 TNXB TOMM40 TOP1 TOR1AIP2 TPBG TPD52L1 TPM2 TPPP3 TPRG1 TPST2 TPT1 TRAF3 TRAF4 TREM1 TREM2 TRIB1 TRPS1 TSC22D1 TSPAN14 TSPAN5 TSPAN8 TSPO TSTD1 TUBA1C TUBB2A TUBB4B TWIST2 TXNIP TYMP TYROBP UAP1 UBALD2 UBN1 UBR4 UCHL3 UCP2 UGDH UGP2 UPK1B UPK3B UPP1 UQCC4 USP2 USP3 USP53 VAMP8 VASP VCAM1 VCAN VEGFD VGLL3 VIPR2 VMA21 VPS37B VSIG2 VSIG4 VSTM4 VTN WDR43 WDR73 WFDC1 WFDC2 WIPF1 WSB1 WTAP WWC1 XBP1 YKT6 ZBTB20 ZC3H12A ZC3H6 ZEB1 ZEB2 ZFHX3 ZFX ZMAT3 ZNF331 ZNF385A ZNF593
